Source: Rummagene, which extracts columns of genes from supplementary tables. Genes are given as human symbols even where the study used another organism, and not in the table's order.

Genes (392): ABCA1 ACBD7 ACSL5 ADI1 AGFG2 AGT ALDH1L1 ANK1 ANKRD24 ANKRD36B ANKRD6 ANTXR1 APCDD1 APOC1 APOE APOL2 AQP9 ARHGAP31 ARHGAP39 ARID5A ARL10 ARPP19 ASB13 ASB2 ASCL1 ASPNAT ATOH8 ATP10A ATP1A1 ATP2B2 AVPI1 AZGP1 B9D2 BAG3 BBOX1 BCAR3 BDNF BHLHE40 BMP7 BSG C16orf89 C1RL CABLES1 CABP1 CADPS2 CAMK1G CARTPT CBLN2 CCND3 CCNO CD53 CD59 CD99 CD99L2 CDA CEBPB CHGA CHI3L1 CHI3L2 CHST3 CHST7 CIMAP3 CIT CITED2 CKB CLEC3B CLU CNTFR CPLX1 CPNE7 CRHR2 CRISPLD2 CRLF1 CST3 CTXN3 CXCL10 CYP4B1 CYP4F11 CYTL1 DAPK1 DCXR DDIT4 DHRS7 DNASE2 DPY19L3 DPYD DTNBP1 ECHDC3 EDN3 EEF2K EGFR EMILIN3 ENPP5 EPHA4 EPHA5 EPHB6 EPN3 F3 FANCL FAS FBXO21 FBXO33 FGFRL1 FILIP1L FKBP5 FLRT1 FOSL2 FOXJ1 FOXO6 FRAT1 FSTL3 GABRA5 GABRD GADD45B GADD45G GFRA2 GJB6 GLUL GNG5 GPAM GPR17 GPX3 GRB14 HES4 HFE HMGCS1 HPCAL1 HS6ST1 HSD11B1 HSPB1 HTR2C HTRA1 ICAM1 IDI1 IER5 IFI44 IFITM2 IFITM3 IFNGR1 IGFBP7 IL17RB IL1R1 IL20RA IL6ST IRAK3 ITGA9 ITGB4 ITPKB ITPR1 KCNA1 KCNA2 KCNJ11 KCNK2 KCNS1 KCNS2 KCTD4 KIF19 KLF10 KLF15 KLF9 KLHL1 KLK7 LAP3 LHFPL2 LHFPL6 LPAR3 LPIN1 LPL LRIG1 LRP4 LRRC17 LRRC32 LRRC56 LRRC7 LRRC8A LUC7L3 LUZP1 LUZP2 MAOA MAP3K6 MAPK4 MDK MEIS3 MERTK MMD MMD2 MOXD1 MPP1 MSMO1 MSX1 MT-ATP6 MT-CYB MT-ND4 MT-ND4L MT-ND5 MT1E MT1F MT1G MT1M MT1X MT2A MTUS2 MYBPC1 NAGPA NCDN NEDD9 NEFH NEFM NFKBIA NGEF NIPAL2 NKAIN2 NOS2 NOTCH2 NPPA NPY NR2F2 NR4A2 NTNG2 NWD1 OPN3 OSBPL11 OTOS OXTR P2RY14 PAPSS2 PAQR8 PBXIP1 PDE7B PDZD2 PEBP4 PELI3 PGAP1 PHKA1 PHKG1 PHYHD1 PLA2G5 PLIN2 PLPP3 PLTP PNKD PNMA3 POLE4 PON2 PPEF1 PPP1R1B PPP1R3D PPP1R3G PROS1 PRPH2 PRX PTGDR2 PTGER3 PTK2B PVALB RAB27B RAB3B RAMP1 RANBP3L RAPGEF4 RARA RASAL1 RASD1 RASL10A RCAN2 RCN1 RERG RGCC RGS20 RHBDL3 RIDA RILP RLBP1 RNF182 RORB ROS1 RPRML RSPO3 RSRP1 RXFP3 SAMD14 SCN1A SCN1B SCN9A SDC4 SDS SEC14L1 SEC14L2 SEMA3D SEMA3G SEMA4A SERPINE1 SHANK1 SHD SHISA6 SIGLEC10 SIGLEC8 SLC14A1 SLC16A9 SLC17A7 SLC18B1 SLC1A3 SLC1A5 SLC25A12 SLC38A3 SLC39A12 SLC39A14 SLC43A2 SLC52A3 SLC6A11 SLC7A2 SLCO1C1 SLCO4A1 SLN SMOC1 SMOX SNCB SNN SOD3 SOHLH1 SPARCL1 SPIN4 SRGN STAB1 STARD4 STAT4 STK17B STOM STOX1 STUM STX16 SYN3 SYNC SYT17 SYT2 SYTL2 TAC1 TAS2R14 TENM1 TESPA1 TFCP2L1 TGFB2 TGFBR3 TGM2 TIA1 TIAM2 TIMP3 TINAGL1 TINCR TLCD1 TLR2 TMBIM1 TMEFF2 TMEM100 TMEM132C TMEM200A TMEM204 TMEM268 TMEM88 TMOD1 TMT1A TMT1B TNFRSF11B TNFSF13 TNNT2 TP53BP2 TSC22D3 TTC14 TTC9B UBXN10 UCP2 USP53 VAMP1 VASN VAT1L VSIG4 VSIR VSNL1 VSTM2A WFDC2 WFS1 WIPF3 WSB1 ZBTB16 ZMAT1 ZMAT4 ZNF219 ZNF365 ZNF706 ZNRF3 ZSCAN31 ZYX
Column: Table_5.XLSX-Sheet1-Symbol
Caption: Click here for additional data file

Genes (5): GAPDH KCNA1 KCNA2 KCNJ11 KCNS1
Column: fneur-14-1175007.pdf-2-Genes; Table_1.XLSX-Sheet1-Genes
Caption: 0.0001 (Figures 1D,E). Thus, 151 genes from this module were used for further analyses (**Supplementary Table S1**)  Click here for additional data file

Genes (144): AARD ADPRHL1 AKAP8 ALDH1A3 ALDH4A1 ANGPT1 ANK1 ARHGAP39 ARL4C ASB2 AZGP1 BCL2L13 BHLHE40 BMAL1 BSG C3orf18 CACNA2D3 CAMK2G CAMTA1 CARMIL2 CCDC184 CCDC39 CCND3 CEBPG CERK CHGA CHST7 CITED2 CNTFR CTNNA2 CTXN3 CYP4B1 DCAF11 DCPS DCXR DECR1 DEXI DPYD EMILIN3 EPHB6 ERRFI1 ETFDH ETV7 F3 FAM86B1 FBXO40 FGFRL1 FILIP1L FIZ1 FKBP5 FKBP9 FLT3 FNDC5 GABRD GPR55 GPX3 HCN2 HEPH HIGD2A HMGB2 HNRNPUL2 HS6ST1 IER5 IL20RA IMPG2 ISCA2 JADE1 KCNA1 KCNA2 KCNJ11 KCNS1 KCTD1 KCTD14 KCTD4 KDM1A LDHB LNP1 LPAR3 LPL LRRC8A LUZP1 MAFF MAGEF1 MANSC1 MFSD2A NAGPA NAGS NCK2 NEDD9 NEFH NET1 NGEF NGLY1 NIPAL2 NKX3-1 NOS2 NR3C2 NRGN ORAI3 OSBPL3 PCDHGA2 PELI3 PGM1 PNKD POLE4 POU3F4 PPARG PPP1R1B PREP PTGDR2 PTPN9 RCAN2 RFX5 RHBDL3 RNF168 ROS1 SCN1A SCN1B SDC4 SHD SIX4 SLC25A12 SLC25A25 SLC2A12 SLC52A3 SLC6A11 SLCO4A1 ST3GAL3 STRBP SYT2 SYT6 TBC1D16 TFE3 TIAM2 TMEM268 TNNT2 TSC22D1 TSC22D3 TTLL12 UBXN10 VAMP1 ZC3H7B ZMAT4 ZNF219
Column: Table_4.XLSX-Sheet1-ROPN1B
Caption: Click here for additional data file

Genes (65): ANK1 ARHGAP39 ASB2 AZGP1 BHLHE40 BSG CCND3 CHGA CHST7 CITED2 CTXN3 CYP4B1 DCXR DPYD EMILIN3 EPHB6 F3 FGFRL1 FILIP1L FKBP5 GABRD GPX3 HS6ST1 IER5 IL20RA KCNA1 KCNA2 KCNJ11 KCNS1 KCTD4 LPAR3 LPL LRRC8A LUZP1 NAGPA NEDD9 NEFH NGEF NIPAL2 NOS2 PELI3 PNKD POLE4 PPP1R1B PTGDR2 RCAN2 RHBDL3 ROS1 SCN1A SCN1B SDC4 SHD SLC25A12 SLC52A3 SLC6A11 SLCO4A1 SYT2 TIAM2 TMEM268 TNNT2 TSC22D3 UBXN10 VAMP1 ZMAT4 ZNF219
Column: Table_6.XLSX-Sheet1-CNTFR
Caption: Click here for additional data file

Paper: PMC10361730
